Paper: PMC10526150
Source: Rummagene, which extracts columns of genes from supplementary tables. Genes are given as human symbols even where the study used another organism, and not in the table's order.

Column: biomimetics-08-00396.nxml--Fn
Caption: The specific experimental table is shown in Table 2, **Table 3**  Results of benchmark functions (F1–F13) under 500 dimensionsF1MeanStgF2F3F4F5F6F7F8F9F10F11F12F13
Genes (10): ATP5PF, F10, F11, F12, F2, F3, F5, F7, F8, F9
